Source: Rummagene, which extracts columns of genes from supplementary tables. Genes are given as human symbols even where the study used another organism, and not in the table's order.

Genes (31): ACTB ACTG1 APP B2M C3 CD63 CFL1 CKB CRYAB CTSB EEF1A1 EEF2 ENO1 FLNA FN1 FTL GLUL HLA-C HSP90AB1 LRP1 MME MT3 PKM RPS11 RPS6 S100B TUBA1A TUBB UBB VIM YWHAE
Column: 41598_2020_78126_MOESM1_ESM.docx-3-Gene; 41598_2020_78126_MOESM1_ESM.docx-8-Gene_Symbol; 41598_2020_78126_MOESM1_ESM.docx-11-Gene
Caption: Supplementary Information

Genes (73): A2M ACTB ACTG1 ALDOA ANXA2 APLP2 ATP1A1 B2M C3 CALR CANX CD63 CD74 CEACAM5 CEACAM6 CFL1 COL1A1 COL1A2 COL3A1 CTSB CTSD EEF1A1 EEF2 ENO1 FLNA FN1 FTH1 FTL GAPDH GLUL HLA-A HLA-C HLA-DRA HSP90AA1 HSP90AB1 HSP90B1 HSPA5 HSPA8 KRT18 KRT19 LDHA LGALS3BP LPCAT1 LYZ MYH9 NAPSA NAT1 P4HB PABPC1 PGC PIGR PKM PSAP RACK1 RPL5 RPS11 RPS16 RPS18 RPS3 RPS4X RPS6 RPS8 SERPINA1 SFTPA1 SFTPA2 SFTPB SFTPC SLC34A2 SPARC TUBB UBC VIM YWHAZ
Column: 41598_2020_78126_MOESM1_ESM.docx-5-LUAD
Caption: Supplementary Information

Genes (74): ACTB ACTG1 AKR1C1 ALDOA ANXA2 APP ATP1A1 B2M CALR CD74 CD9 CFL1 COL1A1 COL1A2 COL3A1 CTSB CTSD EEF1A1 EEF2 EIF4G1 ENO1 FLNA FN1 FTH1 FTL GAPDH GLUL GSTP1 HLA-A HLA-C HLA-DRA HSP90AA1 HSP90AB1 HSP90B1 HSPA5 HSPA8 HSPB1 JUP KRT13 KRT14 KRT15 KRT17 KRT19 KRT5 KRT6A LDHA MYH9 NAT1 NDRG1 PABPC1 PGK1 PKM PSAP RACK1 RPL37 RPS11 RPS16 RPS18 RPS3 RPS4X RPS6 RPS8 S100A11 S100A9 SDC1 SFTPA2 SFTPB SLC2A1 SPARC SPP1 TFRC TUBB UBC YWHAZ
Column: 41598_2020_78126_MOESM1_ESM.docx-5-LUSC
Caption: Supplementary Information

Genes (78): A2M ACTB ACTG1 ALDOA APP AQP4 B2M BRI3 C3 CALM1 CALM2 CALR CANX CD63 CD74 CD81 CDK4 CFL1 CHI3L1 CKB CLU COL1A2 CRYAB CST3 CTSB DPYSL3 EEF1A1 EEF2 ENO1 FLNA FN1 FTH1 FTL GAPDH GFAP GLUL GPM6B HLA-A HLA-C HLA-DRA HSP90AA1 HSP90AB1 HSPA8 IGFBP5 IGFBP7 ITM2B LRP1 MBP MME MT3 MYL6 NAT1 NES PCDHGC3 PKM PLP1 PMP2 PSAP PTN PTPRZ1 QKI RACK1 RPS11 RPS3 RPS4X RPS6 S100B SERPINA3 SLC1A3 SPARC SPARCL1 SPP1 TUBA1A TUBB UBB UBC VIM YWHAE
Column: 41598_2020_78126_MOESM1_ESM.docx-5-GBM
Caption: Supplementary Information

Genes (21): ACTB B2M CD63 CD74 CEACAM5 CEACAM6 CTSD EEF2 FN1 FTL GLUL HSP90AA1 HSP90AB1 HSPA8 KRT18 KRT19 PGC PIGR SERPINA1 SFTPA2 UBC
Column: 41598_2020_78126_MOESM1_ESM.docx-6-Gene_Symbol; 41598_2020_78126_MOESM1_ESM.docx-9-Gene
Caption: Supplementary Information

Genes (23): ACTG1 APP ATP1A1 CALR CTSB ENO1 FLNA GAPDH HLA-C HSP90B1 HSPA5 HSPA8 HSPB1 KRT14 KRT5 MYH9 PKM PSAP RPL37 RPS11 RPS4X SDC1 SFTPA2
Column: 41598_2020_78126_MOESM1_ESM.docx-7-Gene_Symbol; 41598_2020_78126_MOESM1_ESM.docx-10-Gene
Caption: Supplementary Information

Paper: PMC7718261
